Gene lists read by software from the paper's tables and supplementary files (Rummagene). Names were converted to human gene symbols, whatever the organism studied; row order is not kept.

Genes (14): TRIM22, PCNA, CDKN1A, DDB2, FDXR, MAMDC4, AXL, ASCC3, ASTN2, BAX, MYC, TNFRSF10B, CD70, GAPDH
Column: v1.xml-Table_2-Gene_name

Paper: PMC3677703
